Paper: PMC5873298
Source: Rummagene, which extracts columns of genes from supplementary tables. Genes are given as human symbols even where the study used another organism, and not in the table's order.

Column: v1.xml-Table_1-Gene
Genes (24): FTL EMID1 MCM6 E2F1 CCND3 NXPH3 PENK RGS5 MYBL1 FOXN4 TENT5C WNT16 DLL1 TMEM116 CRB1 MYCL SLBP ADGRD2 MCM5 FSHR LCT CYP2C18 CDCA7 UNG

Column: v1.xml-Table_2-Gene
Genes (24): EGF NOG FSHB JAKMIP1 WFIKKN1 HEYL MLC1 GCHFR F3 KCTD4 GCNT3 WNT7A HEBP2 A2M CEP41 JAG1 FOXD3 SUSD5 LMO3 GJB6 CNTN4 HES5 TMSB10 ATP12A

Column: v1.xml-Table_3-Gene
Genes (25): NOTCH1 INSR ERBB4 PTPRK JAG2 SDC3 IGF1R PTPRZ1 EFNB1 APLP2 DLL1 DNER CDH1 APP EPCAM PAM SDC1 SDC2 CD44 PLXDC2 ROBO1 CDH2 SORCS1 NOTCH2 JAG1
